Source: Rummagene, which extracts columns of genes from supplementary tables. Genes are given as human symbols even where the study used another organism, and not in the table's order.

Genes (11): TNFSF15 TNFSF12 TNFSF18 TNFSF13B TNFSF13 TNFSF14 TNFSF8 TNFSF9 TNFSF11 TNFSF10 TNFSF4
Column: v1.xml-Table_I-Unnamed_0

Genes (22): TNFRSF11B TNFRSF4 TNFRSF17 TNFRSF10B TNFRSF25 TNFRSF10C TNFRSF10A TNFRSF14 TNFRSF11A TNFRSF8 TNFRSF18 TNFRSF12A TNFRSF1A TNFRSF10D EDAR TNFRSF21 TNFRSF6B TNFRSF9 TNFRSF19 TNFRSF13B TNFRSF13C TNFRSF1B
Column: v1.xml-Table_II-Unnamed_0

Genes (32): CD40 NGFR TNFRSF17 LTB TNFRSF1B TNFRSF12A TNFRSF14 CD27 TNFSF13B TNFSF9 FASLG TNFSF11 TNFRSF11B TNFRSF9 LTBR LTA TNF TNFSF8 TNFSF10 TNFRSF13B FAS EDA TNFSF13 TNFSF14 CD40LG TNFRSF8 TNFRSF1A EDAR TNFSF12 TNFRSF10A TNFRSF11A TNFRSF21
Column: v1.xml-Table_III-Protein

Genes (25): OR2T8 OR1L4 OR2M4 OR4K5 OR14J1 OR2L5 OR2T29 OR2L2 OR2L13 OR52E6 OR2M7 OR5D16 OR5D18 OR2T5 OR8B4 OR2G2 OR2T33 OR2T10 OR8J1 OR4P4 OR5L1 OR11H4 OR5L2 OR2T12 OR2H1
Column: v1.xml-Table_IV-Mouse_PP

Genes (14): OR52J3 OR52B4 OR13A1 OR4A16 OR5P3 OR56A5 OR52B2 OR52I2 OR52A1 OR10T2 OR52I1 OR52A5 OR5P2 OR9G9
Column: v1.xml-Table_IV-Lungfish_LA

Genes (35): GLP1R GABRA2 ADORA2B DRD4 FPR2 ADORA1 F2RL2 GRIA4 CALCR GABRA1 GRIA2 DRD2 F2 DRD1 FPR3 ADRA1D CHRFAM7A F2RL3 CHRNA9 CHRM3 ADRB3 GABRA6 ADRA1B ADORA2A BRS3 APLNR GABRA4 AGTR1 GABRA5 CALCRL GRIA1 CHRNA7 GABRA3 GRIA3 DRD3
Column: v1.xml-Table_V-Turkey_CT

Genes (35): OPRK1 GRIK3 P2RY8 P2RY6 NTSR1 GRIN3B GRM5 LEPR TSPO HTR1E GRIK5 MC4R HTR6 NPFFR1 P2RY10 HTR2C NPY1R MTNR1A MLNR GRIK1 GRIN3A HRH2 GRIN2C MTNR1B MC2R GRIN2A GRIN2B HTR7 LTB4R GRIK2 NMUR2 OPRM1 GRIN2D GRIK4 HTR1D
Column: v1.xml-Table_V-Trout_ILT

Genes (23): PTGER3 PTGIR PTGFR TACR2 TACR1 S1PR4 TACR3 TAAR1 PTGER4 RXFP1 RXFP4 PTGER2 PTGER1 TBXA2R RXFP2 PLG PTGDR SSTR5 SSTR2 PTH2R SSTR4 TSPO SSTR3
Column: v1.xml-Table_V-Lungfish_LA_and_Turkey_CT

Genes (20): HRH3 C5AR1 P2RY13 CCKAR BDKRB2 GALR2 PRLR CHRNA3 P2RY14 CHRNB1 GABBR1 P2RY11 GABRQ GZMA CHRNA6 CHRNA1 ADRA2A LTB4R2 GALR1 HRH4
Column: v1.xml-Table_V-Turkey_CT_and_Trout_ILT

Genes (12): GPR83 GABRR2 FSHR MC3R PRLHR CHRM4 GPR35 GRIN1 DRD5 HTR1B OPRD1 CHRM2
Column: v1.xml-Table_V-Mouse_PP_and_Turkey_CT

Genes (22): UTS2R NPBWR2 HTR1A GLRB AVPR1A GPR156 OXTR HTR4 HTR5A AVPR1B MC5R PTAFR GLRA1 ADORA3 GLRA2 C3AR1 NPFFR2 AVPR2 CTSG GALR3 GLRA3 CYSLTR1
Column: v1.xml-Table_V-Unnamed_5

Genes (7): TRHR GLP2R CHRM5 CHRM1 NPBWR1 NMUR1 OPRL1
Column: v1.xml-Table_V-Unnamed_6

Paper: PMC7872792
